Source: Rummagene, which extracts columns of genes from supplementary tables. Genes are given as human symbols even where the study used another organism, and not in the table's order.

Genes (5): CD44, EGFR, ELANE, ERBB4, ITGA5
Column: pone.0081035.nxml--Unnamed_0
Caption: We have PRISM models for 12 interactions that these 6 proteins are involved in (**Table 8**)  List of proteins that exist in both metastasis network and the different interactions they make in each metastasis networkELANEEGFRITGA5ERBB4CD44FN 1

Genes (5): CSF3, CXCL12, ITGA5, MMP1, TNFRSF10B
Column: pone.0081035.nxml--Unnamed_1

Genes (5): CSF3R, CXCR4, ITGB1, TIMP1, TNFSF10
Column: pone.0081035.nxml--Unnamed_2

Genes (14): BSG, CCL2, CD44, FBN1, FN1, FSCN1, ITGA5, ITGB1, KPNB1, LTBP1, MMP1, PLS3, SERPINA3, TNFSF11
Column: pone.0081035.s001.doc-0-PROTEIN
Caption: the combination of PDB ID and chain names. For example, in Figure S1 in **File S1**  Supporting figures and tables. Figure S1, Structural enrichment of PPI networks with protein-protein interface predictions. FN1 and LTBP1 are predicted to be interacting via 1ywkAC template. This template is the interaction between A and C chains PDB ID: 1ywk complex. Figure S2, The increase in the number of interactions, as the number of GUILD score gets smaller. Figure S3, The increase in the number of interactions, as the number of nodes gets bigger. Table S1, Host-pathogen knowledge on proteins that use pathogenic interface architectures in BMSN. Table S2, Host-pathogen knowledge on proteins that use pathogenic interface architectures in LMSN. Table S3, The evidence for the presence of the genes of LMSN in different databases. Table S4, The evidence for the presence of the genes of BMSN in different databases. Table S5, The KEGG pathways enriched (P<0.05) in BMSN with respect to ClueGO p-value. Table S6, The KEGG pathways enriched (P<0.05) in LMSN with respect to ClueGO p-value. Table S7, The frequency of interfaces in both metastasis networks. Table S8, Proteins in BMSN that have PRISM interface predictions. Table S9, Proteins in LMSN that have PRISM interface predictions. Table S10, Distribution of the residue numbers and the mutation numbers per protein. Table S11, The total residues numbers/genetic variations observed in different locations and the odds ratio, 95% confidence interval, and the P-value for a two tailed test that OR is different from 1.0. Table S12, Interface residues (Sequence IDs) of HBEGF-EGFR model. The binding site residues of HBEGF protein’s complexes available in PDB and the binding site residues of EGFR protein’s complexes available in PDB. The interface residues that are overlaping with available binding site residues are in italic, bold fonts. Table S13, Interface residues (Sequence IDs) of EREG-EGFR model. The binding site residues of EGFR protein’s complexes available in PDB. The interface residues that are overlaping with available binding site residues are in italic, bold fonts. Table S14, Interface residues (Sequence IDs) of HBEGF-ERBB4 model. The binding site residues of HBEGF protein’s complexes available in PDB and the binding site residues of ERBB4 protein’s complexes available in PDB. The interface residues that are overlaping with available binding site residues are in italic, bold fonts. Table S15, Interface residues (Sequence IDs) of EREG-ERBB4 model. the binding site residues of ERBB4 protein’s complexes available in PDB. The interface residues that are overlaping with available binding site residues are in italic, bold fonts. Table S16, The interfaces in the 1jogCD PRINT cluster. Table S17, The biological processes of the proteins utilizing the most frequent interfaces of LMSN. Table S18, The molecular functions of the proteins utilizing the most frequent interfaces of LMSN. Table S19, The biological processes of the [...]

Genes (39): ABL1, BCAR1, BSG, CCL2, CD44, CDH1, CNTN1, CRKL, CXCL1, CXCR4, EZR, FN1, FSCN1, IL13, ITCH, ITGB1, ITGB7, JAK3, KPNB1, LTBP1, MICAL1, MMP1, MMP9, MYH9, NEDD9, PIK3CA, PLS3, PTK2, PTK2B, PTPN11, PTPN6, PTPRC, PXN, SERPINA3, SMAD1, TNC, TNFSF11, VAV1, VCAM1
Column: pone.0081035.s001.doc-1-PROTEIN

Genes (21): BSG, CCL2, CD44, CSF3R, EGFR, ELANE, ERBB4, FBN1, FN1, FSCN1, HBEGF, ITGA5, ITGB1, KPNB1, LTBP1, MMP1, MMP7, PLS3, SERPINA3, TIMP1, TNFSF11
Column: pone.0081035.s001.doc-5-PROTEIN

Genes (54): ABL1, BCAR1, BCAR3, BSG, CCL2, CD44, CD74, CDH1, CHAT, CNTN1, CRK, CRKL, CXCL1, CXCR4, DIMT1, EGFR, ERBB4, EREG, EZR, FN1, FSCN1, IL13, ITCH, ITGA5, ITGB1, ITGB7, JAK3, KPNB1, LTBP1, MICAL1, MMP1, MMP7, MMP9, MSN, MYH9, NEDD9, PIK3CA, PLS3, PTK2, PTK2B, PTPN11, PTPN6, PTPRC, PXN, SERPINA3, SMAD1, SMAD3, STAT1, TCF3, TIMP1, TNC, TNFSF11, VAV1, VCAM1
Column: pone.0081035.s001.doc-6-PROTEIN

Paper: PMC3838352
